Paper: PMC9085776
Source: Rummagene, which extracts columns of genes from supplementary tables. Genes are given as human symbols even where the study used another organism, and not in the table's order.

Column: 41467_2022_29989_MOESM4_ESM.xlsx-Fig2a-site
Genes (5): EPHA8, FANCF, HIRA, MMACHC, SEC61B
